Paper: PMC9254476
Gene lists read by software from the paper's tables and supplementary files (Rummagene). Names were converted to human gene symbols, whatever the organism studied; row order is not kept.

Column: ijbsv18p3762s3.xlsx-ISGsLists-ISGs
Caption: Supplementary table 3  Click here for additional data file
Genes (311): ABLIM3, ABTB2, ACSL1, ADAMDEC1, ADAR, ADM, AHNAK2, AIM2, AKT3, ALDH1A1, AMPH, ANGPTL1, ANKFY1, ANKRD22, APOBEC3A, APOL1, APOL2, APOL6, AQP9, ARG2, ARHGEF3, ATF3, ATP10D, B2M, B4GALT5, BAG1, BATF2, BCL2L14, BCL3, BLVRA, BMAL1, BST2, BTN3A3, BUB1, C1S, C4orf33, CASP7, CCDC92, CCL19, CCL2, CCL4, CCL5, CCL8, CCNA1, CCND3, CCR1, CD163, CD274, CD38, CD69, CD74, CD80, CD9, CDKN1A, CEBPD, CES1, CFB, CHMP5, CLEC2B, CLEC4D, CLEC4E, COMMD3, COXFA4L3, CPT1A, CREB3L3, CRP, CRY1, CTCFL, CX3CL1, CXCL10, CXCL11, CXCL9, CYP1B1, DCP1A, DDIT4, DDX3X, DDX60, DEFB1, DHX58, DTX3L, DUSP5, DYNLT1, EHD4, EIF3L, ELF1, ENPP1, EPAS1, EPSTI1, ERLIN1, ETV6, ETV7, EXT1, FBXO6, FCGR1A, FFAR2, FKBP5, FLT1, FNDC3B, FNDC4, FUT4, G6PC1, GAK, GALNT2, GBP1, GBP2, GBP3, GBP4, GBP5, GCA, GCH1, GEM, GJA4, GK, GLRX, GMPR, GPX2, GTPBP1, GTPBP2, GZMB, HEG1, HERC6, HES4, HESX1, HK2, HPSE, HSH2D, IDO1, IFI16, IFI27, IFI30, IFI35, IFI44, IFI44L, IFI6, IFIH1, IFIT1, IFIT2, IFIT3, IFIT5, IFITM1, IFITM2, IFITM3, IFNGR1, IGFBP2, IL15, IL15RA, IL17RB, IL1RN, IL6ST, IMPA2, IRF1, IRF2, IRF7, IRF9, ISG15, ISG20, JAK2, JUNB, KIAA0040, LAMP3, LAP3, LEPR, LGALS3, LGALS9, LGMN, LIPA, LMO2, LRG1, LY6E, MAB21L2, MAFB, MAFF, MAP3K14, MAP3K5, MARCKS, MASTL, MAX, MCL1, MCOLN2, MICB, MKX, MS4A4A, MSR1, MT1F, MT1G, MT1H, MT1M, MT1X, MTHFD2L, MX1, MX2, MYD88, NAPA, NCF1, NCOA3, NDC80, NFIL3, NMI, NOD2, NPAS2, NRN1, NUP50, OAS1, OAS2, OASL, ODC1, OGFR, OPTN, P2RY6, PADI2, PARP12, PDGFRL, PDK1, PFKFB3, PHF11, PI4K2B, PIM3, PLEKHA4, PLSCR1, PMAIP1, PML, PMM2, PNPT1, PNRC1, PPM1K, PRAME, PRKD2, PSMB8, PSMB9, PTMA, PUS1, PXK, RAB27A, RASSF4, RBCK1, RBM25, RGS1, RIGI, RIPK2, RNASE4, RNF19B, RNF24, RPL22, RSAD2, RTP4, S100A8, SAA1, SAMD4A, SAMHD1, SCARB2, SECTM1, SERPINB9, SERPINE1, SERPING1, SIRPA, SLC15A3, SLC16A1, SLC1A1, SLC25A28, SLC25A30, SLFN5, SMAD3, SNN, SOCS1, SOCS2, SP110, SPSB1, SPTLC2, SSBP3, STAP1, STARD5, STAT1, STAT2, STEAP4, TAGAP, TAP1, TAP2, TBX3, TCF7L2, TDRD7, TFEC, THBD, TIMP1, TLK2, TLR3, TMEM140, TMEM51, TNFAIP3, TNFAIP6, TNFRSF10A, TNFSF10, TNFSF13B, TRAFD1, TRIM14, TRIM21, TRIM25, TRIM34, TRIM38, TRIM5, TXNIP, TYMP, UBE2L6, ULK4, UNC93B1, UPP2, USP18, VAMP5, VEGFC, XAF1, ZBP1, ZNF385B
